Paper: PMC4335056 (part 3 of 3)
Source: Rummagene, which extracts columns of genes from supplementary tables. Genes are given as human symbols even where the study used another organism, and not in the table's order.

Column: pone.0116726.s005.xlsx-X-ChIP_NOT_TX100_QE-GENE_Official_symbol
Genes (252): AASS, ABAT, ABCB10, ABHD10, ABHD11, ACAD10, ACAD9, ACADM, ACADVL, ACOT1, ACOT13, ACOT9, ADPRS, AFG3L2, AK3, ALDH1B1, ALDH2, ALDH4A1, ALDH6A1, ALDH7A1, ALDH9A1, ATP5F1D, ATP5PD, ATPAF1, ATPAF2, BCAT2, BCKDHA, C1QBP, CARS2, CBR4, CCDC51, CDK5RAP1, CENPV, CHCHD2, CLU, CLYBL, COQ5, COQ6, COQ8A, COQ8B, CORO7-PAM16, COX4I1, COX5A, COX5B, CPOX, CPT2, CRYZ, CSRP2, CSTA, CTSD, DAP3, DBT, DCXR, DDX28, DGLUCY, DHTKD1, DHX30, DLAT, DMAC2L, DNLZ, DTD1, EARS2, ECI1, ETFB, FAHD2A, FARS2, FASTKD2, FASTKD3, FASTKD5, FECH, FH, FLAD1, FUS, GADD45GIP1, GATB, GATC, GCAT, GLDC, GPT2, GRPEL1, GRPEL2, GRSF1, GTPBP10, GTPBP3, GTPBP8, GUF1, HADHB, HAGH, HIBCH, HINT1, HINT2, HMGA1, HMGCL, HSCB, IDE, IDH2, IDH3G, ISCA1, KGD4, KYAT3, L2HGDH, LAP3, LRRC15, LTF, LYPLA1, LYPLAL1, LYRM2, LYRM4, LYRM7, LYZ, MACROD1, MARS2, METTL15, MMUT, MPST, MRM3, MRPL1, MRPL10, MRPL11, MRPL12, MRPL13, MRPL14, MRPL15, MRPL17, MRPL18, MRPL19, MRPL21, MRPL22, MRPL23, MRPL24, MRPL27, MRPL28, MRPL37, MRPL38, MRPL39, MRPL4, MRPL40, MRPL41, MRPL43, MRPL44, MRPL45, MRPL47, MRPL48, MRPL49, MRPL53, MRPL55, MRPL58, MRPL9, MRPS10, MRPS11, MRPS12, MRPS14, MRPS15, MRPS16, MRPS17, MRPS2, MRPS21, MRPS22, MRPS23, MRPS25, MRPS27, MRPS28, MRPS34, MRPS35, MRPS6, MRRF, MT-CO2, MTERF1, MTERF4, MTFMT, MTG1, MTHFD2, MTIF2, MTRF1, NAXE, NDUFA12, NDUFA13, NDUFA6, NDUFA9, NDUFAF3, NDUFAF4, NDUFB10, NDUFB5, NDUFB8, NDUFS2, NDUFS3, NDUFS7, NDUFS8, NDUFV1, NDUFV3, NIPSNAP1, NIPSNAP3A, NLN, NME4, NME6, NOA1, NT5DC2, NT5DC3, OAT, OGDH, PARS2, PCCA, PCK2, PCMT1, PDHB, PDK2, PDK3, PDSS1, PDSS2, POLG2, PPA2, PPTC7, PRDX5, PREPL, PRORP, PSMB1, PTGR3, PUS1, PYCR1, QTRT1, QTRT2, RBFA, RCC1L, RCC2, RPS10, RPUSD3, RTN4IP1, SDHAF3, SEC63, SELENBP1, SNRPE, SOD2, SPR, SUCLG2, TACO1, TBCB, TEFM, TFB2M, TIMM13, TIMM44, TMLHE, TOP3A, TRMT10C, TRMU, TRNT1, TST, TUFM, TXN, UQCRC1, UQCRFS1, VSIG8, YBEY
